Paper: PMC2811914
Source: Rummagene, which extracts columns of genes from supplementary tables. Genes are given as human symbols even where the study used another organism, and not in the table's order.

Column: cc8168.nxml--Unnamed_0
Caption: with iQ5 Real-Time PCR Detection System (Biorad, Hercules, CA, USA) using primers for E-selectin, VCAM-**1**  Primers used for quantitative real-time RT-PCRE-selectinVCAM-1ICAM-1PECAM-1IL-1βTNF-αKCβ-actinGAPDH
Genes (5): ICAM1 SELE PECAM1 CALCA GAPDH
